Source: Rummagene, which extracts columns of genes from supplementary tables. Genes are given as human symbols even where the study used another organism, and not in the table's order.

Genes (2042): OR14J1 RHOH TMEM200A PALM SLC17A7 ZBTB8B KLK10 LMX1A TIMM8B NCK2 HAGHL CABS1 PPHLN1 GATA2 KRTAP2-1 OR5M8 ACVR1C FBXO2 KCNIP1 STRIP1 SPATA20 HOXC10 R3HDM4 ATN1 MAF CAPN14 MAP3K10 KRTAP25-1 SYNPR NSUN5 SMIM40 PID1 TACC3 SYNE4 GALNS KHNYN KCNH4 CARD18 DDIT4 PYCR1 OTULIN TRIM42 ZDHHC22 ADTRP KCTD13 SYBU KRT40 GJB6 ASB18 SHH GALM LRP1B TWNK HSD17B8 CLEC16A PGBD4 SMOX NOA1 RAB1B TBC1D22A PLEKHF1 BICDL2 VPS18 MN1 NSG1 ZNF746 ADAM12 TPCN2 ARHGEF1 SIRT7 NPR3 CCR6 PSMB8 TNK2 USP4 FAM222B CYP26C1 TPM4 PPP2R5B SFTPD VDAC3 SAE1 BECN1 PRMT1 RIMBP2 VPS37C FRYL PCDH18 KCNIP4 RUVBL2 PUDP DCT TPD52L2 CA4 GCSAML SH3BGRL3 SFRP4 NEGR1 LDB2 SEMA4F KCNF1 CSMD3 RBMS1 GTF3C4 PPP1R2 P2RY12 PTH1R TERT KRT12 PCLO BCAP31 EFHC1 ICMT PPP1R14A ST18 PARP12 MVP LEPR PEAK3 DLK1 SMAD4 PEX6 RARA ABR PPP1R37 CHRNA4 LZTS3 APOD CAPG HHIPL2 NRP1 TAF4B CHRNA2 CCDC3 CEP128 IGHMBP2 LGR6 ZNF397 PDLIM3 TUSC2 TRIP12 TEX19 CCSER1 VCAM1 EPS8L1 USP36 POU6F2 ZDHHC6 GMDS LFNG ADGRL1 NPAS3 GNA14 QTMAN SLC45A4 MAD1L1 ZNF623 NDUFC1 PMCH PIP5K1C TSPAN3 ZNF629 PLCL2 HSPE1 SLC18A2 SMTNL2 ZNF316 PLPP1 ANO7 FBRSL1 OSBPL5 SCAND1 DUSP14 PDE1B WNT3A CEP44 SFRP2 MCTP2 BTBD6 IL1R2 MAFB TOP6BL HEATR6 HSPE1-MOB4 FSCN1 GABRG3 SNX13 NUFIP2 KRT20 ATG4D MTMR11 HERPUD2 CSK ACBD4 CNN1 ELAC2 ZBED1 EPHA4 PCDH17 NINJ2 PTGDS PDE7B ATXN7L1 SMG6 SAP25 MON1B NPM1 CAPRIN1 NCAM2 INO80 NKX1-1 HOXA3 SH3PXD2B VRK1 PDE4D KRTAP5-11 RANBP9 DGKB BNC2 FZD9 RAD9A DEFB126 WHR1 SH3BP2 GAB4 HOXC8 TBC1D8B TMEM161A SLC14A2 ID3 NKX2-5 BAD SLC66A1 BARHL1 PRRC2A RASIP1 RASGEF1C SOX11 CEP131 ASAP3 RANBP10 AGR2 FPR2 CROCC RNF167 PM20D2 MXRA5 TOR4A TNIK KHDRBS3 FOXR1 SRSF7 P4HA2 NRROS PTPRA PRKCQ SOHLH1 COL23A1 RPS6KA5 SH3RF2 SLC60A1 NDUFV1 GRIN1 CCNE1 CCNO GPER1 ATP6V1E1 PRPF6 MAP3K11 SLC4A2 NDUFB2 PHLDB3 ABTB2 TENM3 CLIC1 NTRK1 KCNJ15 FBN3 HSF2BP NR1D2 SH2B2 KLF11 OR2G2 RIN3 COMP GPM6A SEPTIN9 PCGF3 TMEM59L E4F1 ZNF500 DACH1 ZNF326 C1QTNF1 CASC3 PACRGL DPPA4 TTC21B ADAMTS2 ZNF534 PFN2 UST TRAF2 PAX6 BCAN RSAD1 SOX8 TSSK1B PTPRD RUNX1 METRNL ADAMTS19 RFX2 RREB1 ARHGEF4 CMPK2 KIF26A S1PR2 PTCHD4 KHDC3L COA3 SNAI1 PDSS1 CTSZ ZNF212 MRPS17 C7orf33 PRKD2 BACH1 FLI1 BNIP2 ADAMTS5 QRFP PDF TAAR9 ZBTB7A FOXA1 TH ITGB6 ECE1 ENTPD2 NDUFA3 VAMP3 PSMD7 KDM4B SPIDR PTGR1 SLC25A5 ASPHD2 SV2B HSDL1 WNT5B AGBL5 PHYKPL JPH3 AP1S1 NCDN NETO1 EHMT1 RPL3 RGL2 IGSF21 NAP1L4 WDR27 ZFHX3 SYNGAP1 PTPRF TOLLIP RCC1L MAGOH LHX5 DENND2B KHDC1L ARL6IP4 COX8A ARHGEF10L KCNJ14 HMGCS2 GET4 CACTIN GFI1B USP50 EIF5 CACNA1H SNRNP35 VPS35 NPHP4 MORC4 WDR45B PTK2B GLP2R HS3ST4 ZBTB18 MS4A3 CERK FAM53B LIMK2 CD180 TSFM CD99L2 DUOX2 SYT17 MAPK12 HDLBP DNAJA3 ARC NAT16 TUT1 PRRX2 XPOT TADA2A EXPH5 RASA3 FRG1 TRIO CUEDC1 LRRC30 PLEKHG5 ATP10A SALL3 SRGAP3 ACADS CARD9 OSR2 ENTREP3 SEC24C ZNF536 SFMBT2 CCDC78 FAM53A SLCO3A1 KLC1 ZNF785 USH1G LMBRD1 DCN CDH2 FOXK1 FAM168B ADRA2C ELAVL3 RXRG ARPP21 KCNH7 NACC2 AK1 ORAI1 OTUD1 CAMKV DEGS1 CCT3 IRF3 GNAI1 CWF19L1 LDLRAD4 ZFPM1 EPDR1 SLC16A3 GCA MAST4 TMEM237 HYAL2 NFU1 CTNNA3 MRC2 NOTCH4 ARHGAP15 RAB10 DDRGK1 KCNJ6 GATA5 HNRNPL RPS6KA2 PUS10 HOXB6 CLPSL2 RFX1 CNOT4 EMCN CRLF1 COL4A4 SLC8A2 TTC9B SCAP SNAP25 HOXB9 SOCS3 COPE CHN2 OTOP1 RNF125 ABCD4 DIP2C PRAM1 SH3BP4 IFNG DNAH9 TBC1D10A MKLN1 RPS21 ACER3 CNTNAP5 DPF2 SOX1 ATP6V0A4 TARS1 YPEL4 MNS1 MAPK4 FBXO15 RNF111 CD2BP2 DRAXIN CYB5R3 NCOR2 GNL1 CTXN3 GKN2 CYP27B1 ZBTB47 TMEM179 GARIN6 KIF3C ZNF507 VSTM2L DSCAML1 GFY ZMAT5 SLC17A9 VWA7 NFATC2 TRIM17 SIPA1L3 PHC3 TAP2 NCCRP1 EVI5L DMTN FAM180B GPR68 PCTP HOXC6 ANKRD16 CPSF7 PRMT7 DPEP2 MRM1 TBCD PTPN14 PPP2R1A TUT4 PPFIA2 GRIK1 SECISBP2 JAKMIP3 C19orf67 PPP2R2D CPN1 RHOBTB1 GDI2 IL18RAP TRMT2A SSTR5 ZNF385D NEUROD2 EDARADD SOSTDC1 STARD6 SNRPN NME5 ZFYVE21 CNBD2 SHCBP1 EMP1 PNMA8B PRXL2C PROCR MNX1 HM13 TAF5 ARL4A OR11A1 STAB2 VOPP1 NT5C2 TRIM61 MZT1 BRSK2 SPRED3 GTF3C1 KCNN3 SOX6 SCRIB LMNB2 TOP1MT KCNK10 DDX39B CNTNAP1 GYPC SZT2 MUC1 CNTNAP2 DHTKD1 NUAK1 TMEM232 RARG SCN2A PPP2R3A PINX1 PELI2 LBX1 MAP4K1 GSG1L ITIH2 ALPK3 PHF20 PRDX2 KLF16 ZFAT GALNT9 PFKL ZNF598 GLT1D1 FAAP100 SERPINB13 PRPSAP1 ZHX2 LAMP5 CPNE8 APBA2 RPL23A DNAH14 UNCX ENO2 NUP133 KCNT1 FPGT-TNNI3K UVRAG SCARB1 BAG6 TP73 PABPN1 ITPK1 CAMK2A ZNF879 DCC FAM177B CSN3 ATXN2L STAC WARS2 OR10G7 AKAP17A SSTR4 CALY KCNA7 C22orf15 GPR65 SLC16A14 BEST2 PMP22 RNF144A KCNG1 AKT3 MFNG COX5A ITPKB GPR141 MALL TNFSF8 TERF2IP ATP8B2 FAM163A LY6G5C EEF1A2 CUX2 LRIG2 DYRK1A NPW B4GALNT3 TSHR RNASEH2C MAST1 TTC7B PON1 NCBP3 TFAP2A ACVR1 MRPL36 SLCO1C1 DMPK PFKFB3 PDLIM4 RNF139 MLIP NECAP2 SLC22A23 FBXO44 PLEKHJ1 SNX9 DOK6 SLC25A1 PLEKHM3 RPS6KC1 TEKT2 TF VIP TMEM132A MCTP1 SOX14 SCN9A SYNPO GAREM2 CIAO3 FOXC1 KLHL35 SYT6 ONECUT3 TLE4 NBPF1 ATP5F1A TMEM218 ZC3H12A NUP88 URI1 TUG1 PMFBP1 SF3A2 DDX39A TMEM235 TTC34 RPL12 RTEL1 IFIT3 SYNPO2 SLCO4A1 SAFB2 CCDC9 SEMA5A KSR1 MPPED1 RHBDD1 EMSY GNG7 INTS1 ANK2 EPHB2 HAND2 ATP1A4 TNC OBSCN CCDC88C BFSP1 SEZ6 ADAMTS8 MAPK8IP2 RNF41 ATAD3A CILP2 C11orf68 OR51Q1 PHACTR2 MALRD1 OSBPL2 PACS2 ZDHHC14 CSMD1 LRRC47 RBM24 HOXB5 NES BCL7A CRIP2 TECR TAPT1 IFITM1 NIPSNAP2 KCNU1 NALF1 FEV ARMC3 SPINDOC ALOX5AP MYO5C NOG CDH11 CADM1 TSACC IRS4 MTMR8 RNF6 ELOA2 OR51S1 TMC8 ZC3H11A SAC3D1 RABL6 MYO18B MORF4L1 CSRNP3 GTPBP2 LHX8 RPL18A SEMA6B SUGCT TCHH SPAG9 DAZAP1 PDE4B TRAPPC12 NCOA5 AFF4 CYREN MYO1D UNC93A NAA60 GALNT3 TTC28 CAMKK1 POU3F3 CTTN PATZ1 C2orf78 NFKB2 CLIP2 C20orf144 SMYD2 SMIM13 GPANK1 MB SPATS1 NEURL3 HCN1 JAM3 MTX1 PDPK1 RGMA STPG2 MRPL2 HOMER3 MRPS2 QTGAL FOXF2 NTM ECHDC2 TCOF1 SMIM19 CSNK1A1 OR10D3 NOSIP MYL1 PRDM16 INPPL1 RNF157 PPL SLC39A14 MCM2 KRT19 HOOK2 KLHL11 VWC2L KNDC1 KCNK6 TBX5 LPP CCDC127 FIBCD1 CHMP1A ADCK2 RBBP8NL CHST8 PRAG1 OST4 SBNO2 EGLN2 SDCCAG8 ACOX3 MKKS COTL1 DNAH17 TCF3 UBE2E2 USP39 DVL1 FGR DOK7 ADRB3 GPR139 PITPNM1 BRMS1L EPN2 DRD4 EGLN3 TNNI3K ARHGAP22 FAM216A ATF6B ISLR2 NAT1 CYP2C18 OR6K2 PRSS50 BCL11B CAMK2D C1QTNF4 SCCPDH PHOX2A FAM20C FZD10 STX2 KCNK2 PPP1R18 FXYD6 RABAC1 NADK DGKI PPT2 IFRD2 IRS2 B4GALNT1 SHOC1 MYBPC1 ZSWIM4 LPIN1 PRRG2 GATA4 TPST1 KRTAP6-2 MMRN1 ETV7 PLCH2 TUBB PNPLA2 SULT1C2 H3-3A PDE4C MSR1 GFRA1 LAIR1 FOXB1 DLGAP2 NALCN ZNF358 OSTN ITCH FHIT PEAR1 TSC22D2 GNA12 IFITM3 RAP1GAP2 CD6 HOXC11 ARHGAP35 GIPR ALPL VRK3 ADGRV1 ZBTB42 KCND3 GALR2 ADAMTS15 MEIS2 MTMR6 TVP23A UBTF DISP2 GDPD5 MCAM SREBF2 GRM3 APAF1 CFD ETFB KIF18A KRT7 TRAPPC4 MOB3A BID SPON1 LEAP2 KCNAB2 CCR10 CYTH3 C2CD4C SLC52A1 FBXO21 SLC6A1 CKAP4 ARHGEF16 PPARGC1A AIMP2 OR5AU1 EP400 SMOC2 MIDEAS GPR45 SMYD1 LMO3 NECAB3 SLBP CSTF3 TINAG ABTB3 COA8 DMGDH TMEM244 DAOA PYCARD ACSS3 ZNF653 IMPDH1 ALDH3A1 ENOX1 SLC25A11 EPHA10 KCNN1 GRB7 FCGRT ANKRD11 OR10S1 CHAT PMEL PPP1R27 ARID3C NFIC ACOX1 DOHH NLRP2 NOCT PTDSS2 TAF6 NFAT5 IRF9 ZDHHC4 PRKCZ PHF2 CFAP251 LRWD1 RGS7BP WNT1 TMEM260 BTN2A2 PTOV1 SERPING1 BTBD18 CIMAP1D NAALADL2 SORBS2 CDKN2D SNN KCNQ1 VSTM2A RORB VPS53 NRXN3 SARS2 BLCAP DAPL1 TTC6 CLEC12B PTK2 STOX2 ERMARD PEX10 CBARP PPP2R2C ZNF516 SYNGR3 NGEF RPS7 PSTPIP2 CSF2RA NOP53 CDH13 CRACR2B ALDOA ASCC1 ZC3H3 SLC37A3 GATAD2B CLEC2A DNAH2 BCL2L2-PABPN1 RIPK3 PSORS1C1 EPHB4 MYOF SLC16A12 ICE1 TESK2 PRR5-ARHGAP8 IGF1 MYO1C CDH8 TMEM132D CNTD1 DGKA HNRNPUL2 GYS2 NEDD1 NUP188 TTC39A NOVA1 PMP2 TGFB1 MBIP EPB41L1 BOP1 ETV1 MANEA LAMA2 IKBKG DEAF1 MAGI2 DLL1 TNXB LHX2 GRPEL1 TOGARAM2 LILRB4 TMEM184B HLX LRP1 ADAM33 TSHZ3 LCE3E PHPT1 LIMS2 ANKS1B BEGAIN SNTG2 IFI30 IDH3A KRT25 ANO9 EOGT C2orf81 ODAD1 TMEM147 CSNK1G2 HOXC12 SLC5A5 DDC ZNF587B CDCA3 CEP170B CBLN3 RCOR2 PRDX3 FAM234A PIGX GPT2 KCNH5 ALDH1L1 ZMYND15 DCTD PRKCA RPL26 SLAMF1 IFT25 CLPP MACROD1 MAN2A2 GADL1 TSPAN17 MGAT4C DHX15 NUBP2 IFITM2 DCHS2 ANXA3 TRIM7 NID1 SLC7A11 APBB1IP CALN1 PRSS22 ADAMTSL2 RGS21 TIMM44 UCKL1 PABPC4L MDM4 ACTB CHRNE SEMA3C BCL2L2 DNMT1 IL11 WDR90 MOGAT3 DDX20 ENO3 TTYH1 CD81 DRD3 ANO1 FAM180A MRPS23 KLK5 DNTTIP1 ETFRF1 BMPR2 SHANK2 IRGQ SENP5 ARHGEF10 HDAC1 NEIL2 SEMA3F ZMYND8 NR4A1 SIMC1 PITX1 ZNF703 PRPF40B SEC14L1 SNX19 ADAMTS16 CHTF18 CFAP46 PTPN21 ATG5 FAM120AOS COL9A3 PIAS2 C1orf162 ZBTB45 TRHR USP6NL DHX16 ARHGAP8 KLHL25 PTPRC TNFRSF13C SERPINA6 LAMB4 UBIAD1 BRF1 AACS ARHGAP24 KCNJ11 CALCB ZNF473 TBX10 SCN1A DLL4 KRTAP20-3 SASH1 HACD1 CCND1 CUL2 TWIST2 RELB ROGDI DDB1 NSD3 KEAP1 MYO9B CACNA2D1 MLXIP MEX3C TXNRD2 STK32A AIFM2 CTAG2 PPM1D OPN5 CNIH3 ZPLD1 FANCA ATL1 OPRD1 LRRTM4 HGF UBE2V1 SLC49A3 TADA2B LAMP1 SH2B3 S1PR5 MSRB2 GNAO1 TTN KMT2B DENND2A UBC TMEM259 CHRNA3 LHX6 CD40 FOXG1 ITGA11 PRKAR2A IL1RAPL1 ANKRD1 HS3ST3A1 SYT16 SNX22 CDH26 MTFMT ARHGAP39 KLHL6 OTX2 METTL21A MYO16 CELSR2 PRSS41 KCNH6 KIF17 CAMSAP3 TRABD EFHD1 TNFRSF1B N4BP2L1 ANKFY1 NIT1 ZEB2 PLPP3 IHH PTPRZ1 CTNND2 PPP2R3B INHBA GFRA3 C1R C1orf122 CD8A ZNF69 FABP5 DHRS9 CNBD1 CCDC159 MYO1F DCTN1 AP4E1 FAT1 FGF3 CXCL6 HAGH SEMA6D OR2H2 ATG9B TYMP LTBP3 ASCL1 SLC27A6 OPCML ARHGAP20 SLC1A5 GPRC5B RPL13 MXD4 GALNTL6 MAU2 EDAR DPY19L3 TAF1C PCDHGA1 CFAP184 TMEM117 APOC1 SKOR1 INHBB HSPA1L ARTN TNNC2 SVIL SCOC DPH7 SELENOH H6PD FGFR3 PLEKHA3 KLF15 COCH RASSF1 TNRC6A CNPY1 ABCA7 NRDC SNED1 IFI35 RNASE3 SSU72 IGF2 ZSCAN21 CYP4F22 RMC1 ABCD1 PAX3 NXF1 METTL26 KLHL40 TMEM114 BCL6B IL17RB MAVS LYL1 HRH2 CDH18 IGSF10 ASB1 FSD1 FAAP20 CCDC182 SLC25A36 CRYBA2 SETD4 COX7B2 NCAPH STMP1 KRTAP23-1 NLGN4X GPC1 CCNF ALOX5 CHD5 RAC2 LMNTD1 EIF3D ZIC1 CDK15 IGF2R MKNK2 TRIM10 RCAN3 TXLNA ZNF689 TM7SF3 YWHAE LONP1 RASGEF1A ACTL10 RBM38 SFN PLK5 DHRS3 PTGES3 TMEM80 ADGRD1 SHANK3 NCKAP5L STRA8 PPP2R2B BCL2A1 ZBTB39 SBF2 RYR2 SMIM41 THBS2 DNER TSC22D4 RUBCN PITPNM3 CADPS LRFN2 HLA-E THRB ADARB2 H4C8 ACTL8 NRG3 PLEKHH3 AHCTF1 VASH2 LSMEM1 PRRT1 AHDC1 OXGR1 BCAT2 SCGB1C1 NMUR1 KIAA1217 POU2F2 FDPS CSAD EEF2KMT ZNF787 C19orf25 ERBB4 TDRD5 BEST3 IGF1R USP30 PTGES2 CALCA CLSTN1 PLEKHB1 JAKMIP2 ZNF229 PHACTR1 NOL9 FCRL1 SLC24A5 DYSF DEF8 CELF5 SELENOV CD300E AHCY CUEDC2 PEG3 COL7A1 RTL1 FNIP1 CTF1 RGS1 PRDX1 ROBO2 ARRDC4 RBFOX1 LSM14B VAX2 PFKP CHST5 NOXA1 RABEPK CLDN15 BCL3 SUPT20H PIP4K2A HOXA10 FSTL5 RNASE1 RNPS1 RPL17 TRDN GATA3 AJAP1 ACTG1 CYBA FUS FSHR PBX3 YTHDF2 LINGO1 SH3PXD2A KLHDC7B B4GALNT4 LMAN2L BCL11A DNAH10 EFNA2 TRIM4 VRK2 CPEB3 CRYBA4 THBS4 DPP10 CCKBR AKT2 TMEM151B RNPEP MSI2 AIM2 FN3K TRAM2 CTNNA2 CCDC17 OR52J3 GSN EVX1 DPH6 ASPSCR1 PPP2R5E FOXRED2 POU2AF3 KDM8 EGFL7 AGMO ARAP1 ZC3H6 ZNF341 FBXL22 SLC3A1 IRX4 ESRRG COLGALT1 ADGRB1 BCL2L10 SEMA3A PRLH TSNAXIP1 AKAP8L NOX4 COPS9 CPLX1 NR4A2 NRSN1 PKN1 YPEL3 PPP1R12C CSGALNACT1 SLC9A3 UBE2L5 STIP1 FLOT1 ARSA TPCN1 ZNF589 AHNAK CLEC1A XKR6 OR1E2 TBKBP1 ESCO1 NCK1 TFEB SEC23A RNASE11 IGF2BP3 CIRBP WNT7B CATSPERQ PTPRS B3GALT6 RANBP1 OR4D1 CDK2AP1 DAPK3 NPTX2 CPN2 DNAAF10 FAM131A SLC43A3 KRTAP13-4 HIBADH LINGO2 NFATC4 TNFSF10 EYA2 ARFGAP3 FAM86B2 TIMM13 LAMA5 GNB2 CORIN KIF21A NPL INPP5J HR DNAJB4 TNFRSF25 METTL8 G6PD ARHGEF17 GLTPD2 MFSD1 CTXND1 UBAC1 GIT2 MTOR ESR2 BRIP1 PDXK TAFA5 CDH19 FAM171A2 CTNNBIP1 DHRSX PNPLA1 NCS1 AGRN OXLD1 CCDC40 MYH1 TAPBP USH2A MBD3 FLT1 AGTRAP UTS2R CDH24 RCN1 CDKN1A STARD10 LENG1 TXLNB FANCD2OS AARS1 ASPNAT CNTN6 PGAP6 FAM135A SLC20A2 LHX1 SCN10A NKD2 DYNLRB2 CSRP3 HOXB7 BRAT1 MRM2 NXPE2 LCK GRHL3 OR8B8 DOK2 ZPR1 PLCB4 DOT1L EPCAM GANAB MCF2L ISG20L2 DNMT3B CACNG5 WT1 SLC12A9 PGGHG CACNA1S CHL1 RBBP6 ZNF142 PTPRN2 PIGZ FMO2 MFSD12 GRIK5 NSD2 PNPLA8 PUS7 TRIM9 ZFPM2 AASS EDA ENTPD5 PAM CDKN1C TBC1D14 UQCC3 KATNAL2 SLIT1 RAB11FIP2 FOXP1 HSBP1 SH2D2A DSC1 SMIM1 AKR1E2 IRX1 ZNF853 LEMD2 UNKL CCDC117 TTYH2 FBLN7 PARP14 SLC8B1 JAK3 KIFC3 MAP2 NXPH4 PLPP2 FTCD ST6GAL1 VENTX WSCD1 KCMF1 KAT5 AHRR DST INTS15 CD36 RFLNA SETBP1 PCDH9 HRH3 ABCG8 POLR2E CBX5 CAND1 PRPF4 PLA2G12B ZP4 ANKRD10 BCL7C ARHGAP45 COASY DCLRE1A WWC1 PHF12 SLC1A6 LRRC3B HSPA4L SSTR1 POLR1G ATP9B SMUG1 DNAJB1 GSTP1 SLC19A1 C10orf90 PRLHR ZNF20 MICALL2 PEDS1-UBE2V1 TLE2 PEPD IGFLR1 ADGRD2 EPHA8 MZT2B MVB12B GJA4 TENM2 FAM193A RPTOR PRKD1 NEK10 RYR1 CHST9 CDH22 TMPO NCAPD3 SPACA7 ELL PCNT SLC1A7 PDIA6 PGBD5 GPR151 PTGFRN ABHD18 CADM2 WFDC1 CD300LB KDM2B RPL7L1 MYOM2 ASB5 ZBTB4 PLA2G2E TXNDC11 GTF2F2 GRIK3 CEP112 CBFA2T3 MCM5 KBTBD11 GPX6 HLA-DRA KRT8 BMP8A GALNT17 ABLIM1 ZNF574 ARHGAP1 PSIP1 ZNF414 ING5 RFPL2 CDX1 ADAMTSL5 ELANE SPON2 ZBTB17 LAMB1 GFRA4 REEP6 PRIM2 PHC2 NDC1 MYH11 PROX1 OR12D2 INSRR IRX6 SRSF5 UNC93B1 EXOC3 CMKLR2 ZMYM2 ARRB1 FDFT1 NYAP2 GAPDH SLF2 GABRB3 CDH12 ENPP6 ZNF544 LHB GDPD1 PRICKLE1 KCNH2 ARSD NLGN1 WDR37 METTL27 C11orf96 FCRLB CHIT1 CDH4 ATP5MG CHLSN PRKAR1B EPS8L2 ST3GAL1 SPSB3 MEF2C KLF14 GTF3C2 NOP56 MAP2K7 TRPV4 SHD NSMF AGBL1 HHATL GRID2IP RPA1 CNTN4 B3GNT7 PAK4 UNC5A PACRG BMP10 RGPD8 APOA5 ESAM A1BG INSYN1 CLDN17 ATP11A MYBPC3 RPL27A CACNG3 SULT1A1 SECTM1 MARK4 ACTL7B CROCC2 BCL2L13 GPHN TNS2 HS1BP3 CRP C1QTNF7 SSC5D NRXN2 CPSF1 PLXNB2 PDZRN4 HOXD11 SYT7 PHB2 TBX21 USP34 CABP5 RNF4 STARD13 ZNF365 NUDT13 SMG9 DOK1 RPS2 CLDN18 NPFFR1 FBXL16 KIAA1549 RNF103-CHMP3 ARHGDIA PLD5 EIF3G PVALEF AXDND1 HOXD10 GAB2 PFDN5 MON1A SMLR1 TRPM6 ZFP28 GNAS CYP11A1 HACD3 TSGA13 CIT VPS13B NHSL3 PCDH15 VPS13A ATP6V0D2 DYNLT4 LRCH4 PURA EIF4EBP1 PODXL TMOD1 TUBB4A NOC2L TJP3 ATXN7L3 CATSPERZ CABP1 FGL2 KATNBL1 CYTIP VRTN TLX1 ZNF700 YIF1A CLCN5 MAP3K20 VAV2 PKN3 GRIP1 PIDD1 PAX2 HRK CHRNB1 KLHL23 RPL6 CACNA1D HTR2A LHX3 CAPZB MDGA2 XXYLT1 STT3B SPATA16 KCNQ2 FGF8 FGD4 CRYBG3 HSPD1 RETNLB AEN THBS3 ESPN PCOLCE GSE1 TBC1D16 KLF6 EN1 JHY C4orf50 PTN PXDC1
Column: aging-15-204546-s005.xlsx-Table_S4_Genes_with_ageDMRs-Supplementary_Table_4_Genes_with_sperm_ageDMRs
Caption: set, we obtained a set of 2,355 genes with evidence of age-related methylation changes (**Supplementary Table 4**)

Genes (749): LPIN1 LEPR PDPK1 ZC3H3 AGMO GDPD1 ZSCAN21 MACROD1 ENTREP3 SNRNP35 ICMT SSC5D ZNF534 ATAD3A DDX39A TRIM4 NUP133 TUBB4A COX5A MUC1 PRKAR2A SEMA4F TRAF2 CHMP1A RAB10 C19orf67 SEC23A NECAP2 PHC2 PRKD2 PEX6 TSGA13 NAALADL2 ADGRD2 HM13 ABCG8 MANEA STMP1 PLXNB2 KCNJ11 CRIP2 CSF2RA KCTD13 BCL2L2 TMEM237 PRPSAP1 CSAD FUS FOXRED2 ZNF623 PMP22 SLC16A3 UNC5A PDXK TRAPPC4 JPH3 ARHGAP39 ZNF879 ADARB2 NKD2 NFKB2 VPS13B MAPK12 TBX21 CABP1 BCL11B ETV7 TPM4 FN3K TMEM259 CACNA1D PTPRA SECISBP2 BECN1 ANKRD10 NDC1 TNXB RCC1L LRRC47 CROCC ARHGEF4 ZNF536 PRMT7 MNX1 VRTN MKNK2 NDUFA3 CWF19L1 MFNG NUFIP2 NCBP3 COTL1 RPS6KA5 UVRAG NSMF DNAJA3 ANO7 ZNF69 LMAN2L PACRG PUS7 KIF26A HACD3 NCK1 HSPA4L CEP128 TBC1D22A FGR MAGOH ACADS MCM5 NCOA5 UNKL CCDC9 EP400 DOT1L SLC20A2 ZNF414 RNF41 POLR2E COLGALT1 ITCH PFKL GAREM2 EPCAM RASGEF1C EEF1A2 CEP131 VAV2 KIF18A ZMYM2 ENO2 SLCO4A1 WNT3A TRAPPC12 FCGRT PIAS2 PHPT1 PRMT1 MTOR PRPF40B GALNT9 GPM6A PPP2R1A CCDC117 HS1BP3 ANKRD16 SH2D2A PIP5K1C NLGN1 MYO5C SRGAP3 ADAM33 E4F1 CDH19 EIF4EBP1 MAP3K10 NOP53 ATP6V1E1 ASAP3 STRIP1 ADGRB1 TCOF1 DLGAP2 MCAM RARA MNS1 NEIL2 CTNNBIP1 GRM3 TSNAXIP1 DHRSX C1QTNF4 RPL7L1 FGF8 PRDM16 FAM120AOS ATP5F1A EN1 RNF6 UBE2L5 BCL2L13 AHDC1 FCRLB GTF3C1 PYCR1 TOP6BL TIMM44 PPL GALNTL6 NOVA1 USH1G SHD IRF3 SLC18A2 ACOX3 SH3BP4 ATG9B C4orf50 CELF5 SF3A2 CD99L2 DDRGK1 PATZ1 RGS7BP CD2BP2 TACC3 TGFB1 PCNT AIM2 NCS1 COASY PNPLA2 PRKAR1B NLGN4X PIDD1 FAM168B DNAH9 FBRSL1 FZD10 HSF2BP EFHD1 BEGAIN GATA2 PTGES2 SEC14L1 DOK7 KCNK6 ENTPD5 ENOX1 GATAD2B PAK4 ARHGEF1 STPG2 IL1RAPL1 RPS7 EIF3G KLF15 UBAC1 SMIM13 CRLF1 NACC2 RPA1 IFRD2 MAP3K11 SMG6 PCGF3 TMEM161A UTS2R USP39 ARSA ATXN2L FAM234A GRPEL1 TNFRSF25 NT5C2 YWHAE TTC34 FHIT RNPEP PRXL2C CAPRIN1 LINGO2 CSNK1A1 PDIA6 ZBTB17 MAP2K7 MRPS23 AACS RABEPK TM7SF3 ASPNAT MORF4L1 KCNN1 AP1S1 PTPN21 TMEM147 CDX1 DUSP14 SLC25A1 UCKL1 USP50 EIF3D NUP88 RPS21 ARID3C SPIDR METTL27 ACTB CTNNA3 RPL6 RUVBL2 TERT PHF2 PKN1 ZNF397 H3-3A PTK2 CARD18 CTNNA2 CHRNA3 LSM14B SSU72 LAMA2 OPRD1 CLPP SAC3D1 FBXO2 EGFL7 ENTPD2 COL9A3 CLSTN1 GRIK3 ABCD4 VAMP3 MAPK8IP2 PPM1D UBIAD1 SLC12A9 MCM2 SEMA3A BCL2L10 FRYL RPTOR INTS15 NAT16 ACOX1 CLDN15 PPFIA2 PRPF6 RMC1 HSDL1 STRA8 DAZAP1 ZEB2 KLF11 SH3PXD2B BICDL2 OR4D1 SLC45A4 VRK3 LAMP1 YTHDF2 PKN3 NEURL3 SMIM1 PPP2R3B ST6GAL1 IMPDH1 TBKBP1 ARHGEF17 NPL DMPK XXYLT1 BARHL1 TMEM132A CNTNAP2 SEMA3F CD81 GDI2 DEGS1 DHX16 RPL3 SLC8B1 CNBD1 PLPP3 ALDH3A1 EPB41L1 SRSF5 R3HDM4 CSNK1G2 GTF3C2 ESCO1 ADAMTSL2 RFX2 CILP2 ZFPM2 LENG1 ZFP28 SEMA6B WDR45B CCDC88C ARHGAP45 UBC TAF4B TOLLIP NDUFC1 CHRNA4 QTGAL NYAP2 GYPC BFSP1 SETD4 NPM1 MCTP1 NCDN CBARP EFNA2 CPSF1 ADGRL1 FAM180B AXDND1 CLIP2 EHMT1 BEST2 TXNDC11 IRX4 DLK1 CUEDC1 RYR1 NPFFR1 ASPSCR1 POU2F2 PRKCZ SLC16A12 ZNF589 METTL8 KIF3C LRP1B LRCH4 DPF2 EPHA10 GSN FOXR1 ROBO2 ANO1 MEF2C TFEB CSMD3 TMEM232 LIMK2 UQCC3 SOHLH1 BMP8A KRT8 NEGR1 VPS53 ATL1 ZNF598 ADGRV1 SEPTIN9 NMUR1 FANCA PHF12 TIMM13 USP4 KCMF1 FTCD PTH1R SCN2A TMEM59L RNPS1 PTGES3 FAM171A2 COCH AEN SLC39A14 FBLN7 SH3PXD2A DMGDH ZBTB4 AIMP2 SCAP ZBTB7A FDFT1 BOP1 MYO9B MAPK4 RBFOX1 RPS2 SLBP MZT1 PPP1R27 HACD1 EDAR TTC6 SAXO3 AARS1 NOXA1 CCSER1 ADAMTS2 BRAT1 ELL TNIK INPPL1 STK32A KLHL11 NSD3 N4BP2L1 TAF5 KRTAP5-11 NXPH4 LINGO1 HRH3 SMOX ECHDC2 FBXO21 IL17RB GALNT17 ST3GAL1 CUX2 RFX1 KDM2B MAU2 HAGH PRAM1 DVL1 USP34 ZNF326 ZMAT5 LONP1 FBN3 LRIG2 PPP2R2D EVI5L RIN3 MOB3A ARHGAP1 ZC3H6 MIDEAS TPCN1 KHNYN XKR6 KCNH2 CCNF DOK2 GTF2F2 RNF111 HCN1 TXLNA CHTF18 MTFMT SAE1 KCNH6 B4GALNT1 PCDH18 FBXL16 NCAPH CHST8 CADPS TSPAN17 ZNF212 RUBCN NDUFV1 SZT2 GRIN1 DDB1 SH3BP2 AP4E1 TRIM61 PRRX2 PPHLN1 ZC3H12A CASC3 TBX10 EXPH5 RANBP10 GTPBP2 SIRT7 KIF17 PGGHG ITPK1 LHX3 SHANK3 SNAI1 SYNPO2 ZSWIM4 KEAP1 CPSF7 KDM4B ANO9 TMOD1 SHOC1 MDM4 CHRNE KCNIP1 CSMD1 KIFC3 CSTF3 RASGEF1A CAMSAP3 CSK MDGA2 GABRB3 SLC14A2 KCNIP4 PRDX1 NPTX2 EPHB4 SNN RGPD8 STARD6 TUBB CEP170B EMP1 GNAI1 SNX19 FAM216A DUOX2 DACH1 TRIP12 METTL21A NOC2L NRXN2 VOPP1 ANKS1B INO80 ABHD18 DPY19L3 ZPLD1 PTDSS2 ARHGAP35 ABCD1 RARG VPS13A STX2 ITPKB SLC25A5 MFSD12 FAM135A NOP56 ZMYND15 CDH22 ZNF500 RAD9A HNRNPL MALRD1 GAB2 KMT2B APOC1 BRIP1 TCF3 DPPA4 GPT2 PRICKLE1 PHF20 DEF8 ZNF316 CDK2AP1 EPS8L2 AKAP17A RASA3 MAVS XNDC1N NALF1 RPL13 NRDC WDR37 GALNS CADM2 FSTL5 PRDX3 CLEC16A RUNX1 PTPRD CLCN5 PCDH15 DOHH CAPG AHNAK KSR1 NOL9 ZNF787 TTYH2 CIAO3 MRPS2 TRPV4 SYT7 EOGT SHANK2 EPN2 MAP2 NME5 NES LCK JAM3 SNX13 RASIP1 DPH7 TAFA5 STIP1 MZT2B TTYH1 B3GNT7 C11orf68 ATG4D TAF1C XPOT DHRS3 ATG5 FAM222B SUPT20H PPP2R5B RANBP9 CARD9 COL23A1 NFATC4 TOP1MT DMTN ACBD4 SREBF2 TMEM184B SENP5 FGF3 CYB5R3 KLF16 SLC25A11 IFT25 TNK2 RAP1GAP2 LRRTM4 PLEKHH3 CUL2 NSUN5 DNAH10 YPEL3 AASS ZFHX3 OSTN PPP2R5E CPEB3 CDH12 ZNF142 NOA1 OSBPL2 FAM20C ZBTB39 C19orf25 GNG7 FOXF2 PODXL INHBB VSTM2L TLE4 PHB2 PRPF4 RPL18A PM20D2 CEP112 ETFRF1 ESR2 KCNQ2 PPP2R3A JAKMIP3 RNF167 LMBRD1 SH2B3 SMG9 SBF2
Column: aging-15-204546-s003.xlsx-Table_S2_Sperm_ageDMRs-Unnamed_9
Caption: regions, 1,565 (0.4%) showed a significant (FDR-adjusted) correlation between sperm methylation and donor age (**Supplementary Table 2**)

Paper: PMC10042684 (part 1 of 2)
